Source: Rummagene, which extracts columns of genes from supplementary tables. Genes are given as human symbols even where the study used another organism, and not in the table's order.

Genes (33): C1QL1, CCDC181, DLEC1, DLGAP3, EPHX4, FAM43A, GALNT16, HAPLN4, HK1, HOXD3, IDUA, KLF14, LRRC34, NPR3, P2RX2, PRKAR1B, RASL11B, RGS22, RUNX3, SCRT1, SCT, SGPP2, SH3YL1, SIX2, SIX3, STARD13, TAFA1, TBX4, TRAPPC9, TRIM72, TSPYL5, VWA5B1, ZNF274
Column: 13105_2024_1045_MOESM1_ESM.pdf-2-Gene_name

Genes (34): ANO8, BDH1, C8orf58, CRYM, CYP26C1, DRD4, FLT4, GDF6, GRM6, HMGA1, INSM1, INSYN2A, L3MBTL1, MAEA, MINAR1, OSR2, PCSK1, PFN3, PITX1, PPFIA3, PPP2R5C, PRX, SGIP1, STAG3, STK33, SYNPO2L, TACSTD2, THAP4, VASH2, YBEY, ZFP64, ZIC5, ZNF141, ZNF471
Column: 13105_2024_1045_MOESM1_ESM.pdf-3-Unnamed_0

Genes (33): BOLL, CAVIN1, CCSER1, CELSR1, CERS1, CFAP100, CHST2, CLDN11, DEGS2, DLX4, DRD5, ELAVL4, EMX1, FABP5, HID1, INA, LDHB, MDGA1, NTRK2, NXNL2, PCSK1, PRDM2, RET, SKOR2, SP8, TAMALIN, TBX4, TCF24, TLX1, UNC79, VGF, ZBTB8B, ZIK1
Column: 13105_2024_1045_MOESM1_ESM.pdf-4-BST1

Genes (30): ASCL4, CAMTA1, CATSPERG, CDKN1C, DNAH10, ELFN2, EVX1, FOXE3, GOLGA7B, GSC, HOXA10, HOXA9, IL17REL, IRF4, ISLR2, KCNA3, KCNK7, MEIOB, NHERF2, NRP2, NSUN7, ONECUT1, PLXND1, PTH2R, RGS9BP, TBX2, TLX1, ZNF232, ZNF83, ZNF879
Column: 13105_2024_1045_MOESM1_ESM.pdf-5-Unnamed_0

Genes (34): APCDD1, B4GALNT1, BEND6, CFAP90, CPEB1, CRHR2, CYTH2, DCHS2, DRC1, DYDC2, EVX2, FZD1, FZD2, GALNT12, HAS3, HMX3, KCNK9, KCNS2, MAP3K6, NMUR1, NRXN2, PCDHGA1, RGS17, RIMS2, SALL3, SATB2, SHISA3, SHOX2, SLC6A5, SPHK2, TAF7L, VASH2, ZFP64, ZIC1
Column: 13105_2024_1045_MOESM1_ESM.pdf-6-FZD9

Genes (32): ASIC3, BARHL2, CELSR3, CFAP100, CNIH3, DEUP1, DNM3, FOXC1, FSCN2, FUT1, GALR3, GAREM2, KCNE5, M1AP, MARCHF11, NID2, NR2E1, NRG2, PHF21B, PIF1, PITX1, PKD1, RASSF5, RUNX1T1, SH3PXD2A, SLC4A11, SP9, TAB1, TBX2, TBX4, TCF24, VWC2
Column: 13105_2024_1045_MOESM1_ESM.pdf-7-TBX2

Genes (41): AKR1B1, C8orf58, CAMK2B, CCDC177, CDKL2, CYP24A1, CYP26A1, DST, EYA4, GFRA3, GSTM2, HBQ1, HDAC7, HK1, HMX2, INSC, LPAR2, LY75, MDGA1, NTN1, OSR2, OTP, PAQR8, PLAAT5, PRSS16, PRSS3, RAB3D, RYR1, SCAND3, SEPTIN9, SIX3, SLC35F1, SLC5A2, SST, TBX15, TDRD10, TMEM130, UBD, VASH2, VWC2, ZNF287
Column: 13105_2024_1045_MOESM1_ESM.pdf-8-Unnamed_0

Genes (40): ADAM32, ARHGAP27, CACNG8, CCNA1, CDKL2, CLDN6, CLEC11A, CPNE9, CRHR2, CYTH2, DRC1, EFCC1, ELAVL4, FZD1, GSTP1, H3C7, HPCA, KRTCAP3, LAYN, LDHB, MBOAT2, MREG, OBSL1, POU3F3, PPP1R14A, PROCA1, RASGEF1A, SECTM1, SHCBP1L, SLC6A20, SYT5, TLX3, TMEM108, TRIL, TUB, UCP2, VIM, ZIC1, ZNF382, ZSCAN12
Column: 13105_2024_1045_MOESM1_ESM.pdf-9-ZNF135

Genes (44): ADM2, ALDH1A2, AMN, ARHGAP6, BEND4, BNIP3, CDC42EP5, CDCP1, CELSR3, DLK1, DNAH10, DRD5, EIF4E3, ENTPD3, FAM181B, FAM217B, FAR1, FOXB1, FOXI3, GPR156, GPR63, GRHL2, GRIN2D, GSTM2, H3C8, KLF4, MAST1, MDGA1, MYCBPAP, PLPP2, PRDM14, PRKCG, PRSS27, SECTM1, SEPTIN9, SLC16A8, STARD13, TBX15, TM6SF1, TOX2, TRIM17, YBEY, ZNF148, ZNF880
Column: 13105_2024_1045_MOESM1_ESM.pdf-10-ATP4A

Genes (36): AFAP1, APC2, CAMTA1, CLCN1, CRACR2A, DBNDD2, DNAH8, DOCK1, ERG, FAR1, FES, FKBP4, GATA4, GPAM, HOXC6, HTR6, IL4I1, KDM2B, LIPE, LTBP4, NRIP3, NYAP1, PDE4D, PRKCB, QSOX1, RGS20, RYR2, SCN3B, STK33, SUSD4, TCERG1L, THBS4, USP44, ZIC5, ZNF660, ZNF667
Column: 13105_2024_1045_MOESM1_ESM.pdf-11-DOCK1

Genes (34): AGAP1, ANKS1B, ARHGEF17, CACNG8, CRMP1, FGF19, GJC2, GRHL2, GRID2IP, HOXA9, L1TD1, LRBA, MAP6, MEIOB, MYADM, MYL11, NFKBID, NR2E1, NRIP3, NXPE3, RCN1, RNH1, SH3YL1, SNCB, SPACA6, SPRED3, ST8SIA3, STMN3, TBX2, TMIE, TRIP10, VASH2, ZNF577, ZNF607
Column: 13105_2024_1045_MOESM1_ESM.pdf-12-MACROD1

Genes (39): ADAM8, ADRA1B, ANKRD63, CAMK2B, CELF2, CHST1, CYBA, DKK3, EFNB2, EPHA4, FAM53A, FAR1, GREM1, GRHL2, HK1, IRX4, KCNS1, KLHDC7B, LAYN, NQO1, PLAAT5, POU3F2, PTGER4, PTPRN, RGS9BP, SCAND3, SCRN1, SEMA6C, SEPTIN9, SLC22A16, ST8SIA3, STX2, TBX2, TP73, TXNRD1, VASH2, VIPR2, VSTM2A, ZNF43
Column: 13105_2024_1045_MOESM1_ESM.pdf-13-KCTD1

Genes (32): ABCG5, ADCY5, ADRA1D, ADRA2C, ALDH3A1, ATP2B4, COL25A1, CPEB1, CYP2A13, EFNB2, EIF4E3, ENTREP2, GATA4, HOXD3, IRX3, KCNK9, KLF2, LPAR2, NHSL3, NR2E1, PITX1, PROM1, PRRG3, SIM1, SIX2, SSTR1, TAL1, TBX2, TOX2, UCP2, ZBTB45, ZNF382
Column: 13105_2024_1045_MOESM1_ESM.pdf-14-NEFM

Genes (38): ARL9, CATSPERG, CHRNB4, DMRTA2, DRD5, DRGX, FAIM2, FGF3, FGFR3, FSCN1, GPRASP3, IDUA, IL20RA, KCNH2, KCNK12, LIMCH1, LRRN1, MTCL3, NID2, OTX1, PARP15, PCDHGA1, PENK, PRAC2, RNF212, RSPH9, SCAND3, SHOX2, SLC35F1, SMIM43, SPON1, SSTR1, TBX15, TBX18, THEMIS2, VWA5B1, WTIP, ZIC1
Column: 13105_2024_1045_MOESM1_ESM.pdf-15-HOXD13

Genes (26): ADAP2, ARHGAP39, C1QL1, CES4A, CLEC14A, CNTNAP1, CRACDL, CRACR2A, CRTAC1, EFNB2, GSTP1, JPH4, MSH2, MTMR7, PRSS27, S100A6, SLC35D3, SLC6A20, SOCS2, SPDYA, STAG3, TACSTD2, TRIL, VASH2, ZBBX, ZFPM1
Column: 13105_2024_1045_MOESM1_ESM.pdf-16-RASSF1

Genes (39): ALPL, ANK1, C2orf81, CD164L2, CYP2A13, DNM3, EGR3, EYA4, FES, GATA4, GCM2, H2BC9, HCN1, IDUA, KLHL35, MAST1, MYADM, NPY, OR1F1, PACSIN1, PCDH8, PIP5K1C, PRDM2, RASSF10, RND2, SALL3, SCNN1G, SCRT1, SEPTIN9, SHROOM4, SIX2, SLC22A16, SPAG6, TIMP2, TLX2, TMEM271, TRABD, WTIP, ZNF232
Column: 13105_2024_1045_MOESM1_ESM.pdf-17-TACSTD2

Genes (35): ACTG1, ADAM32, ADRB1, APCDD1, B4GALNT1, BDNF, BOLL, C1QTNF4, C8orf82, CHD1L, DAB2IP, ELAVL4, ERG, ESX1, FBN2, GALNT14, GALNT3, GLB1L3, HEYL, HTR7, IRF4, KATNAL2, KBTBD12, KCNC4, LHX1, MYADM, NHSL3, PAX6, POU3F3, RAB3D, RADIL, RASSF10, SIX2, ZNF154, ZNF391
Column: 13105_2024_1045_MOESM1_ESM.pdf-18-ACTN3

Genes (29): ALX3, CFAP92, CLDN6, COL23A1, CXCL12, DGKK, DLX1, DNM3, FGF8, FOXC1, H2AC25, IRF4, KCNA7, LRRC32, MIXL1, MYF6, NR2E1, NXPE3, PACSIN1, PEAR1, PPP2R5C, RAX, RHCG, SALL3, SLC2A14, SOCS1, SOX8, TBX15, ZSCAN1
Column: 13105_2024_1045_MOESM1_ESM.pdf-19-PITX2

Genes (41): ANKRD45, ARHGEF10, ASCL2, BAALC, BNC1, CDK5R1, CELSR1, CHRNB4, DNAJC6, DOCK1, DRD5, ELF4, FGF3, GFI1, GPRASP3, HBM, HTR7, ILDR2, IRF4, LRRC10B, MYADM, MYF5, MYO15B, MYOD1, NES, NPR3, NR2E1, OXT, PLLP, RUNX3, SIX4, TBR1, TBX4, TBXT, TCERG1L, TLX1, TP73, TRPS1, USP4, VWA5B1, ZNF135
Column: 13105_2024_1045_MOESM1_ESM.pdf-20-ZAR1

Genes (23): ALK, ASPNAT, BMP2, CORO2B, CR1L, DRD4, EFNB2, GSTM1, H2AC25, KCNC3, KCNE5, MAST3, MTMR7, MYADM, NQO1, ONECUT1, PCDHGA1, PDE4C, SEPTIN9, SHROOM4, STK32C, THAP4, TOX2
Column: 13105_2024_1045_MOESM1_ESM.pdf-21-RBMS1

Genes (37): ALDH1A3, ARHGAP31, ARL9, C1QL2, CCDC177, CDH3, CFAP44, CIDEA, CNIH2, COL25A1, COL9A2, CPXM1, DCDC2, DKK3, DPY19L2, FAIM2, FOXD3, GSTM2, KRT86, OTX2, PITX1, PRRX1, PTH2R, SALL3, SHANK1, SIX4, SLC25A2, SLX1A, STK3, TFAP2E, TLX2, TOX2, UCHL1, UNKL, WNT2B, ZFP64, ZNF518B
Column: 13105_2024_1045_MOESM1_ESM.pdf-22-Unnamed_0

Genes (39): ARL10, ASCL2, BOLL, BTN1A1, CD163L1, CHST2, CILP2, COL2A1, CXXC5, DGKZ, DNAH10, EMX1, FBXO39, FOXG1, HDAC9, HOXA3, HOXD11, IFITM10, IRX3, IRX4, MAP1B, MARK1, MOXD1, OVOL1, PCDHGA1, PITX1, SALL3, SEMA6C, SH2B2, SLC26A4, SLX1A, SOX30, SRF, TACC2, TBX4, TMEM269, TP73, TRIM58, ZNF701
Column: 13105_2024_1045_MOESM1_ESM.pdf-23-Unnamed_0

Genes (38): ALDH1A2, AMER2, ARL9, COTL1, DCDC2, DHX40, EGR2, FAM162B, FAM184B, GALR3, GBX2, HBQ1, HCN2, HOXC6, IGF1R, IKZF1, INSM2, IRX4, LRBA, MTHFD2, NXPE3, PAQR8, PCDH8, PPFIA3, PRDM14, RASSF10, RYR2, SATB2, SCUBE1, SLC35D3, SND1, SPMIP8, SYNPO2L, TBX15, TRIL, USP44, WNT2, ZNF132
Column: 13105_2024_1045_MOESM1_ESM.pdf-24-ISL2

Genes (32): ARHGEF33, BMP4, CCDC181, CLEC14A, CPAMD8, DAW1, DOCK1, GDNF, IDUA, INSM2, KCNK12, KCNS2, LHX8, MAPK8IP1, MAST3, MBOAT2, MTHFD2, NGEF, OTX1, P4HA3, PCDH8, PPP1R14A, PPP1R36, PRR18, PYCR1, RASIP1, SIM1, SLC25A36, TLX2, TMEM121B, TSPAN9, VWA5B1
Column: 13105_2024_1045_MOESM1_ESM.pdf-25-DLX1

Genes (34): CBLN1, CDYL, CLXN, DEGS2, DNMT3A, DUOXA1, FNDC10, GATA3, GMDS, GREM1, GSC2, HENMT1, KCNQ1, MAST1, MCIDAS, MDGA1, MKX, MYO16, NOTO, NPTX2, NSD1, OVOL1, PFKP, POFUT2, PPFIA3, PRKAR1B, PRRT1, RAB39A, SCRN1, SLC16A3, SMIM43, TM6SF1, TMEM163, ZIC4
Column: 13105_2024_1045_MOESM1_ESM.pdf-26-IRX2_c5orf38

Genes (34): ADAM32, ADD2, CA3, CAMTA1, CCSER1, CHST2, CLEC2L, CMTM3, COL7A1, DOCK2, DPYSL4, FOXI3, FRMD4B, FZD1, KCNS2, KIF17, LRRN1, LYPD1, MAST1, MEIOB, MTHFD2, MYO15B, NR2E1, RASSF10, RPS6KA3, SCNN1G, SLC6A6, SMPD3, SUSD4, SYNM, TSHZ3, VWA3B, ZDBF2, ZNF135
Column: 13105_2024_1045_MOESM1_ESM.pdf-27-ACTL6B

Genes (26): ADRB3, AGRN, ANKRD30BL, ASB2, C1QL3, CCND1, CLDN6, CMTM3, GJC2, GNAS, GRHL2, INSM1, IRX1, LDHB, LYPD5, NPY1R, PLLP, PROM1, PTPRD, RASGRF1, SNX20, SPOCK1, SYNGR3, TMEM108, UTF1, VASH2
Column: 13105_2024_1045_MOESM1_ESM.pdf-28-SRD5A2

Genes (22): ADRA1A, AP3B2, CELF6, FAM181B, FAM43A, FOXB1, FRZB, GNG4, HMX3, LRRC10B, MYADM, NKAPL, PAX6, PCDHGA1, PPM1N, PPP1R14A, SDK1, SPOCK2, TADA2B, VWC2, WNT3A, ZNF518B
Column: 13105_2024_1045_MOESM1_ESM.pdf-29-PRMT2

Genes (26): ALX3, APC2, ASCL2, C10orf53, CBLN1, COMP, DNER, FOXB1, GABRA4, GFI1, GNB4, HK1, HPCA, IRX3, MCOLN2, MTHFD2, OXT, PCDH8, PLAAT5, SLC6A20, STAG3, TBX21, UCHL1, UCP2, ZBTB8B, ZNF135
Column: 13105_2024_1045_MOESM1_ESM.pdf-30-Unnamed_0

Genes (31): APC2, ARPC1B, ASCL2, CA3, CACNG4, CDKL2, CELF2, CPNE7, CYP4X1, EN2, FBN1, GREM1, IRAK3, IRF4, IZUMO2, LPAR2, MAP6D1, NEFH, OTX1, PENK, PHETA2, PHOX2B, PODXL2, RASL11B, RND2, SCRN1, SPINT2, ST8SIA1, TRIL, ZNF518B, ZSCAN1
Column: 13105_2024_1045_MOESM1_ESM.pdf-31-GJA4

Genes (26): BMP8A, CDK5R1, CELSR3, CYP26A1, DMRTA2, ENTPD3, FAM43A, GLB1L2, HDAC7, IRX1, LPAR2, LRRN1, MEX3B, MGRN1, MLNR, NUDT11, PAX9, SALL3, SMPD3, SNX31, SYNM, TAL1, TBX15, TNFAIP2, ZNF701, ZSCAN18
Column: 13105_2024_1045_MOESM1_ESM.pdf-32-FEZF_FEZF_AS1

Genes (34): ABR, APC2, ARHGEF10, ARHGEF33, BMP8B, CABP7, CD164L2, CELF2, CHST2, DCDC2, DCLK3, DNAH10, EFNB2, FRAS1, ISL2, LPAR3, MCIDAS, MOV10L1, NPTX1, OTX1, PIF1, PPP1R16B, RGMA, SATB2, SCRT1, TACC2, THAP4, TNXB, TOX2, USP4, UST, XKR6, ZIC5, ZNF354C
Column: 13105_2024_1045_MOESM1_ESM.pdf-33-Unnamed_0

Genes (40): ARL4C, CCNI2, CD163L1, CELF2, CPLX1, DDX25, DLX5, DRC1, DSE, EFNA5, EPHA6, FEZF1, FUZ, GAD1, GJA3, GPR143, GPRIN1, IGSF22, KHDC1, MACROD1, MATK, MEX3B, MTMR7, NPR3, NXPE3, OBSL1, PCDH17, PKDREJ, PLTP, PRDM14, PYGO1, SHISAL2A, SLCO4C1, SPEGNB, SPHK2, TSPAN10, VGF, VILL, ZNF141, ZNF154
Column: 13105_2024_1045_MOESM1_ESM.pdf-34-SLC2A14

Genes (33): ABR, ACTA1, ARPC1B, BARHL2, BMP8A, C1QL3, CNTNAP1, CNTNAP2, COL2A1, CTHRC1, DCDC2C, DLX5, EBF1, EYA4, GAREM2, GPR6, KCNA3, KCNC4, LTBP4, MAFB, MAP6, NCR3LG1, OPRK1, PAX6, PBX4, PHETA2, PTH1R, SCRN1, SLC6A7, ULBP1, WTIP, ZFHX2, ZNF496
Column: 13105_2024_1045_MOESM1_ESM.pdf-35-Unnamed_0

Genes (37): ACVRL1, ARHGEF33, ATP8A2, B3GNT7, BARHL1, COL25A1, DEUP1, DGKG, DLEC1, DOCK1, DYDC2, EFNB2, EYA4, FGF19, GATA4, GPRIN2, HDGFL3, HPDL, INSC, KCNK9, KIF5C, MEIOC, OXT, PAX6, PIP5K1C, PRRT1, PTPN18, SACK1F, SKOR1, SPRED3, TCF15, TMEM145, TRH, ZBTB46, ZIK1, ZNF439, ZNF813
Column: 13105_2024_1045_MOESM1_ESM.pdf-36-CELSR3

Genes (36): ADM2, ARMCX4, B4GALNT1, C2CD4D, CELF2, CLUH, COL7A1, CPLX1, DEUP1, EBF4, KIAA1614, LRRN1, MARCHF11, NXPH1, OR2I1, PAK1, PLPP2, PPP1R36, PRKAR1B, RASL10A, RBP1, RNF212, SCRT2, SIM1, SLITRK5, SPAG6, SPEG, SPTBN4, SUSD4, TMPRSS12, TRIM71, VWA3B, YAE1, ZIC1, ZIC3, ZNF148
Column: 13105_2024_1045_MOESM1_ESM.pdf-37-Unnamed_0

Genes (32): C1orf141, CABP7, CACNA1D, CLDN11, DMRTA2, DRD2, DRD4, FAM110B, FBN2, FCHSD1, GATA4, GNB4, INSC, L1TD1, LEP, MAP6D1, MEIOC, MYO18A, MYO1D, NSUN7, OLIG3, PENK, PIK3R5, PITX1, PRELID3A, RASSF1, RCCD1, SHROOM4, SIM1, ULBP1, VASH1, ZIC4
Column: 13105_2024_1045_MOESM1_ESM.pdf-38-SPAG6

Genes (32): AKR1B1, ALDH1A2, AMPD3, B3GALNT1, CYB561, CYP24A1, DKK2, DKK3, DUXA, FAM110B, FAM78A, FCHSD1, GPR25, HID1, INSM1, NPTX2, NRN1, PHACTR1, PITX3, PRDM14, PRDM5, RIPK3, RNF135, SLC35D3, SLC35F1, SYNM, TBX15, THAP4, TOX2, TSHZ3, ZNF280B, ZNF732
Column: 13105_2024_1045_MOESM1_ESM.pdf-39-GBX2

Genes (33): BOLL, CACNA1B, CAMKV, CLIC3, CYP4F22, DBX1, DUXA, EIF4E3, EVX1, FSD1, HIC1, KCNQ4, LGALS3, LHX6, MYADM, NID2, NTNG2, OR2I1, PAX5, PPFIA3, PPP1R14A, PRDM12, PRDM6, PTH1R, RAB31, SALL3, SLC13A5, SNCB, SYN1, TACSTD2, TOX2, TRIM72, TRIP10
Column: 13105_2024_1045_MOESM1_ESM.pdf-40-GRIN2C

Genes (31): ALX3, ASCL2, C12orf42, C2orf81, CLYBL, DLG4, FOXE1, GRIN1, HDGFL3, KCNC4, KCNK12, LHX6, LRP5, MEIS2, MTHFD2, NOL4, NR2E1, NR5A1, ONECUT1, PTGDS, RAB11FIP4, RGS7, RXRA, SALL3, SPACA6, SPAG6, TMEM240, TRIB2, USP44, VIPR2, ZDBF2
Column: 13105_2024_1045_MOESM1_ESM.pdf-41-HKR1

Genes (30): ANKRD45, AVP, B3GNT7, BDNF, CLUH, DRC1, EPHX4, F12, FBLL1, FES, GNAS, GPR101, HIF3A, HS3ST1, INSC, KL, MTCL3, NOL4, NPR1, ODF2, PAX6, PAXX, RGS7, SALL3, TBC1D30, TNFRSF10C, TP73, TRIM36, VWC2, ZNF875
Column: 13105_2024_1045_MOESM1_ESM.pdf-42-FAM189A1

Genes (32): ADAMTS13, ADCY4, AHRR, BAALC, CACNA1D, CDKL2, CELF4, CNR1, DAB2IP, DRC1, EYA4, INSM2, IQSEC1, IRX4, NEDD4L, NXNL2, OR2I1, PAX5, PFKP, PRSS3, SDK1, SIM1, SLFN11, STAC2, TCF24, TMOD1, TOR4A, WNT1, ZAR1, ZIC1, ZNF43, ZSCAN18
Column: 13105_2024_1045_MOESM1_ESM.pdf-43-KLF4

Genes (35): ADRA1B, C12orf56, CALY, CD72, CHST2, CREB3L1, DSC3, EOMES, EPHX3, GPR150, GPRIN2, HACD4, HK1, HMX3, ITPKB, KCNS2, MCIDAS, NFE2L3, NPAS4, PAX5, PIK3R3, PITX3, PROCA1, PROM1, PRRT1, RASL11B, RXRA, SIX3, SLC11A1, SLC16A3, SLC6A3, SOX30, TM6SF1, TRIL, ZNF233
Column: 13105_2024_1045_MOESM1_ESM.pdf-44-HOXD8_HOXD_AS2

Genes (37): ANKLE1, BCL2, CCND1, CDKL2, EMILIN2, FBLL1, GAL3ST3, H3C7, HMX2, HPDL, KCNK9, KIF5C, KIFC2, MARCHF11, METAP1D, MIXL1, MSX1, NAALADL1, PLPPR5, PRR12, PRRT1, RAMP3, RBP7, RIMKLA, RUNX3, SEPTIN9, STAG3, STK32C, SUSD4, TBX4, TLX1, TRIL, TRIM67, VWA3B, ZC3HAV1L, ZIC4, ZNF565
Column: 13105_2024_1045_MOESM1_ESM.pdf-45-ZIC1

Genes (36): ADAM8, AQP5, CLXN, CRMP1, DLX5, FAM53A, FOXE3, GLB1L2, H3C7, HMX3, HOXA9, HTR7, INA, KLRG2, LDLRAD2, MAP1B, NCR3LG1, NFATC4, NPBWR1, NXPH3, OR2I1, OXTR, PPP2R5C, RIN3, SLC35F1, SMPD3, SOX1, SOX17, SPINT2, SYNGAP1, SYNPO2L, TDRD5, TRIL, TXNRD1, ZFPM2, ZNF347
Column: 13105_2024_1045_MOESM1_ESM.pdf-46-H3_2_HIST2H3PS2

Genes (33): ANKMY1, ANTXR2, ARL9, ASCL2, ATP2B4, BMP8B, CCDC61, CORO2B, DCHS2, DLX5, DRD4, FCHSD1, GPR156, HDGFL3, HSPA2, IDUA, KIF17, MARVELD1, MTHFD2, MTMR7, NOTUM, NTM, OR2I1, PAX6, PHF21B, PRELID3A, RNH1, RPP25, SARM1, TCF24, TNFRSF19, TSPAN33, TSPYL5
Column: 13105_2024_1045_MOESM1_ESM.pdf-47-ARL10

Genes (34): ADCY4, ADCY5, AKR1B1, ANKRD45, ASPNAT, BARHL2, BOLL, CD34, CD38, CHGA, EPCAM, FABP5, FOXD2, FRMD5, HOXA9, HOXD4, IGLON5, MAPK11, MARCHF11, MYO15B, NMNAT2, NRG2, SECTM1, SOX30, SPMAP2L, TAMALIN, TBX1, TSC22D1, VASH2, VAX1, WNK2, ZIC1, ZNF233, ZNF846
Column: 13105_2024_1045_MOESM1_ESM.pdf-48-Unnamed_0

Genes (30): AGRN, CBLN1, CELF6, CGAS, CLEC14A, CNTNAP1, CYB5R2, DNAJA4, DYSF, GATA4, ISM2, LFNG, MGRN1, MTHFD2, NEURL1, RIMS3, RIPPLY2, RIPPLY3, SALL3, SEMA6C, SLC22A31, SNAP91, SNX32, TAC1, TBX1, THBD, UCP1, USP4, VSX1, ZFP3
Column: 13105_2024_1045_MOESM1_ESM.pdf-49-BCAN

Genes (31): ANKMY1, ARHGAP39, CELF6, CHST10, DHX40, DKK3, EMX1, FUT2, GATA4, GRHL2, IKZF1, INSM2, KCNS3, KIF19, MAFA, NCR3LG1, NOTO, NPY, PIEZO2, RIPPLY3, RNF135, SEPTIN9, SHISA3, SLC6A3, SPECC1, SPINT2, TCAF1, TMEM143, TNFRSF19, ZFP3, ZSCAN30
Column: 13105_2024_1045_MOESM1_ESM.pdf-50-Unnamed_0

Genes (35): BNC1, CLDN11, COL2A1, CXCL12, DGKG, DNAJA4, ECRG4, FAM228A, GNA14, IRF4, ITGAE, M1AP, MARCHF11, MBP, MEIOC, MELTF, NEFM, NOX5, NRXN2, NTSR2, OLIG3, OXTR, PAK1, PPFIA3, RGS17, SALL3, SEPTIN9, SGIP1, SHISAL2A, SLC6A15, SPAG6, TMEM229A, TRIM67, UGT8, WNT9A
Column: 13105_2024_1045_MOESM1_ESM.pdf-51-Unnamed_0

Genes (33): C1QL1, CA3, CACNG8, CHST2, CLDN5, CYP26A1, DLX1, DMRTA2, DPY19L2, ELAVL3, EVI5L, FLT4, IGF2BP1, INA, LRRC34, MAP9, MARCHF11, MATK, NDUFAF6, NHSL3, NPR3, NR2E1, NSD1, PPP1R36, RSPH9, SIM1, SPTBN4, TAC1, TCF24, TENM4, TFAP2A, THBD, ZC3H12D
Column: 13105_2024_1045_MOESM1_ESM.pdf-52-PRDM13

Paper: PMC11682006 (part 1 of 2)
